Paper: PMC8477535 (part 22 of 25)
Gene lists read by software from the paper's tables and supplementary files (Rummagene). Names were converted to human gene symbols, whatever the organism studied; row order is not kept.

Column: 12943_2021_1419_MOESM16_ESM.xls-C15_FB-3-Unnamed_0; 12943_2021_1419_MOESM16_ESM.xls-C15_FB-3-Gene
Caption: the type-1-associated chemokines CXCL9 and CXCL10 in myeloid cells, fibroblasts and endothelial cells (Tables S14-S**15**)  Additional file 16: Table S15
Genes (788): ABCA8, ACAP2, ACLY, ACSL4, ACTB, ACTG1, ACTR3, ACVRL1, ADAMTS5, ADAMTSL4, ADD3, ADH1B, ADM, ADRM1, AGTRAP, AHCY, AHNAK, AHR, AIMP2, AK4, ALDH1A3, ALDOA, ALG3, ANAPC11, ANGPTL1, ANGPTL4, ANP32B, ANPEP, AOX1, AP2S1, APOE, APP, APRT, AQP1, ARF4, ARHGDIA, ARHGDIB, ARPC1B, ASPN, ASS1, ATF3, ATF5, ATOX1, ATP1A1, ATP2A2, ATP5F1E, ATP5MC1, ATP5MC2, ATP5MC3, ATP5MF, ATP5MJ, ATP5MK, ATP5PD, ATP5PF, ATP6V0B, ATP6V1F, ATXN10, AUP1, AURKAIP1, AXL, B2M, BASP1, BATF3, BCR, BLOC1S1, BOLA3, BST2, BTF3, C11orf98, C19orf53, C1QTNF1, C1QTNF3, C1S, CALR, CALU, CANX, CAP1, CAPG, CBR3, CCDC124, CCDC167, CCDC186, CCDC80, CCDC85B, CCT2, CCT3, CCT4, CCT5, CCT6A, CCT7, CD151, CD320, CD34, CD44, CD55, CD59, CD74, CDC37, CDK2AP2, CENPX, CERCAM, CES1, CFD, CFL1, CHCHD2, CHCHD5, CIAO2B, CIB1, CILP, CISD1, CISH, CLDN11, CLEC11A, CLIC1, CLIC4, CNIH1, CNIH4, CNN2, CNN3, COL12A1, COL14A1, COL1A1, COL1A2, COL3A1, COL6A6, COPE, COPS6, COPS9, COPZ1, COX16, COX17, COX20, COX5A, COX5B, COX6A1, COX6B1, COX7A2, COX7B, COX8A, COXFA4, CPQ, CPXM1, CPZ, CRABP2, CRIP1, CRIP2, CRLF1, CRYL1, CSNK1A1, CST3, CSTB, CTDSP2, CTHRC1, CTSB, CTSF, CTSK, CTSL, CXCL12, CXCL13, CXCL14, CXCL2, CYB5A, CYBC1, CYCS, CYP19A1, CYP4B1, CYP7B1, DAD1, DBI, DCN, DCUN1D5, DDIT4, DDT, DDX21, DERL1, DHRS4, DIMT1, DKK1, DKK2, DNAJB11, DNAJC15, DOK5, DPH3, DPT, DYNLL1, EBNA1BP2, ECHS1, ECM2, EDEM2, EEF1A1, EEF1B2, EFEMP2, EIF1, EIF1AX, EIF2S2, EIF3K, EIF4A1, EIF4E, EIF4G2, ELN, ELOB, ELOC, ELOVL1, EMC3, EMC6, EMP3, ENO1, ENTPD1, ERH, ETF1, ETHE1, EXOSC4, FABP3, FAM107A, FAM177A1, FAM180B, FAM20C, FAP, FAU, FBLN2, FCGRT, FGF7, FHL1, FIBP, FILIP1L, FKBP1A, FKBP2, FKBP5, FKBP9, FLNA, FLT3LG, FN1, FOS, FRMD6, FSCN1, FSTL1, FSTL3, FTH1, FTL, FUOM, FXYD5, G3BP1, GADD45GIP1, GALK1, GALNT15, GALNT2, GAPDH, GCC2, GDI2, GEM, GFPT2, GGT5, GLDN, GLT8D1, GLT8D2, GLUL, GNG5, GPI, GPNMB, GPX3, GSTM5, GSTP1, GTF2A2, GTF3C6, GUK1, GYG1, H1-0, H3-3B, HBP1, HDAC2, HES1, HEXB, HIF1A, HIGD1A, HINT1, HLA-A, HLA-B, HLA-C, HM13, HMGN1, HNRNPDL, HNRNPF, HOXC10, HPGD, HS6ST1, HSBP1, HSD17B10, HSD3B7, HSP90B1, HSPA4, HSPA5, HSPA8, HSPBP1, HSPD1, HSPE1, HTRA1, HTRA3, IER2, IFI27, IFI6, IFIT3, IFITM1, IFITM2, IFITM3, IGF1, IGFBP3, IGFBP4, IGFBP6, IGFBP7, IL18BP, IL1R1, IL32, IMP4, IPO7, IRF1, ISCU, ISLR, ITGA5, ITGAE, ITGB1BP1, ITGBL1, ITIH5, ITM2A, ITM2B, ITM2C, JADE1, JAGN1, JOSD2, JPT1, JTB, JUN, JUNB, KGD4, KIF5B, KPNA2, KRT1, KRT10, KRT16, KRT6A, KRTCAP2, LAMTOR1, LAMTOR2, LAMTOR5, LDHA, LGALS1, LGALS3BP, LMAN1, LMAN2, LMCD1, LRRC15, LRRC32, LRRC59, LRRN4CL, LSM4, LSM7, LUM, MAFB, MAGOHB, MAN2A1, MANF, MAP1LC3B, MAPKAPK3, MAPRE1, MARCHF3, MCTS1, MDH2, MDK, MEDAG, MESD, METRNL, METTL26, MFAP2, MFAP4, MFGE8, MGP, MGST1, MGST3, MICOS10, MICOS13, MIF, MITF, MKKS, MMP2, MMP23B, MPRIP, MRGPRF, MRPL11, MRPL13, MRPL14, MRPL15, MRPL18, MRPL20, MRPL24, MRPL27, MRPL3, MRPL37, MRPL38, MRPL4, MRPL41, MRPL51, MRPL52, MRPL55, MRPS10, MRPS12, MRPS15, MRPS16, MRPS18C, MRPS24, MRPS7, MSN, MT-ND1, MT1A, MT1E, MT1F, MT1G, MT1M, MT1X, MT2A, MTCH2, MTHFD2, MTLN, MVP, MYL12B, MYL6, MYL9, NAA10, NAAA, NABP1, NAMPT, NAP1L1, NCOR2, NDFIP1, NDUFA11, NDUFA12, NDUFA2, NDUFA3, NDUFA6, NDUFAF3, NDUFB11, NDUFB2, NDUFB3, NDUFB9, NDUFC1, NDUFC2, NDUFS5, NDUFS6, NDUFS7, NDUFS8, NEDD8, NFIA, NFIX, NHP2, NIFK, NME1, NME2, NNMT, NOP16, NOP53, NOPCHAP1, NR4A2, NT5C, NTMT1, NUDC, NUTF2, OAZ1, OGN, OLFML1, OLFML2B, OLFML3, OMD, OPTN, ORMDL2, OSMR, OSR2, OST4, PA2G4, PAM16, PAMR1, PBX1, PCMTD1, PCOLCE, PCSK1N, PDCD5, PDGFRL, PDIA3, PDIA4, PDPN, PEMT, PERP, PFDN2, PFN1, PGAM1, PGD, PGK1, PGLS, PHACTR2, PHB1, PHB2, PHF20, PIN1, PITHD1, PKDCC, PKM, PLA2G2A, PLAAT4, PLAC9, PLD3, PLEKHJ1, PLIN3, PLOD2, PLOD3, PLP2, PLSCR1, PLSCR3, PLXDC2, POLR2E, POLR2F, POLR2H, POLR2I, POLR2J, POLR2L, POMP, PPA1, PPDPF, PPIA, PPIB, PPP1CA, PRDX6, PROCR, PRR13, PRRX2, PSAP, PSMA7, PSMB2, PSMB3, PSMB6, PSMC5, PSMD11, PSMD8, PSMD9, PTGDS, PTGES, PTGIS, PTMA, PTPRG, PTX3, PYURF, RAB32, RAB4A, RABAC1, RABGGTB, RAN, RANBP1, RBM4, RBM8A, RBX1, RCN1, RER1, RETREG1, REXO2, RGS16, RHOB, RHOC, RNASEH2C, RNF181, RNH1, ROMO1, RPL11, RPL12, RPL15, RPL22L1, RPL26L1, RPL27, RPL28, RPL31, RPL32, RPL35, RPL36, RPL36A, RPL39, RPL41, RPL8, RPLP0, RPLP1, RPLP2, RPN1, RPP21, RPS10, RPS12, RPS15, RPS17, RPS19, RPS2, RPS26, RPS28, RPS5, RPS7, RPS8, RPSA, RRP7A, RWDD1, S100A10, S100A11, S100A16, S100A4, S100A6, S100A8, SAR1A, SAV1, SCCPDH, SDHB, SEC61A1, SEC61B, SEC61G, SELENOM, SELENON, SELENOP, SERF2, SERPINA5, SERPINB4, SERPINE2, SERPINF1, SERPING1, SF3B5, SFRP1, SFRP2, SFRP4, SGK1, SH3BGRL3, SHC1, SIPA1L2, SIVA1, SLC1A5, SLC25A3, SLC25A5, SLC29A1, SLC2A3, SLC35B1, SLC38A5, SLC39A14, SLC39A8, SLIRP, SLPI, SMARCB1, SMIM12, SMOC2, SNED1, SNRPA, SNRPA1, SNRPB, SNRPB2, SNRPD1, SNRPD2, SNRPE, SNRPF, SNRPG, SNU13, SOD2, SPARC, SPCS2, SPTBN1, SPTSSA, SQSTM1, SRA1, SRI, SRM, SRPRB, SRSF2, SRSF5, SRSF7, SSB, SSBP1, SSPN, SSR3, SSR4, STEAP1, STEAP2, STEAP4, STING1, STMN3, STOM, STOML2, STRAP, SUB1, SUGT1, SYNE1, TAGLN2, TBCA, TBCB, TCF7L2, TCP1, TCTN3, TGFBR2, TGFBR3, THBS1, TIMM10, TIMM13, TIMM17A, TIMM17B, TIMM23, TIMM8B, TIMP1, TIMP3, TKT, TMA7, TMBIM1, TMED10, TMED2, TMED5, TMED7, TMED9, TMEM119, TMEM120A, TMEM126A, TMEM176A, TMEM179B, TMEM208, TMEM256, TMEM258, TMSB10, TMTC1, TNC, TNFAIP6, TNFRSF11B, TNFRSF1A, TNFSF10, TOMM22, TOMM5, TPD52L2, TPI1, TPM3, TPST1, TRMT112, TSC22D3, TSPAN8, TSPO, TUBA1B, TUBA1C, TUBB, TUBB3, TUBB4B, TUBB6, TUFM, TWIST2, TXN, TXNDC17, TXNIP, TXNL1, TYMP, UAP1, UBA52, UBC, UBE2D3, UBE2N, UBL5, UGDH, UGP2, UQCC2, UQCR10, UQCR11, UQCRFS1, UQCRH, UQCRQ, UXT, VAMP5, VASN, VBP1, VDAC1, VDAC2, XBP1, YIF1A, YIF1B, YWHAG, YWHAQ, ZBTB16, ZBTB20, ZC3H15, ZEB2, ZFAND5, ZFHX3, ZFP36, ZFP36L1, ZFP36L2, ZNF385A, ZNF593, ZNHIT1, ZNRD2, ZYX

Column: 12943_2021_1419_MOESM16_ESM.xls-C16_DC-2-Unnamed_0; 12943_2021_1419_MOESM16_ESM.xls-C16_DC-2-Gene
Caption: the type-1-associated chemokines CXCL9 and CXCL10 in myeloid cells, fibroblasts and endothelial cells (Tables S14-S**15**)  Additional file 16: Table S15
Genes (198): ACTB, ALDH2, ANAPC11, ANP32B, AOC1, APRT, ARL6IP5, ARPC5, ATOX1, ATP5F1E, ATP5MC1, ATP5MK, ATP6V0E1, BATF3, BLOC1S1, C11orf98, C1QA, C1QB, C1QC, CAPG, CCL17, CCL18, CCL22, CD1A, CD300C, CD59, CDKN1A, CFLAR, CISH, CLEC10A, CLEC4A, CLIC1, CMTM6, COX17, COX5A, COX5B, COX6B1, COX8A, COXFA4L3, CREBL2, CRIP1, CRIP2, CST3, CST7, CSTB, CXCL13, CYB5A, DBI, DDT, DNASE1L3, DUSP4, DYNLL1, EDF1, ELOB, EMP1, ENY2, ETHE1, FAU, FCER1A, FOS, FTH1, FTL, FUOM, GCA, GLIPR2, GNG10, GNG5, GPR137B, GPR171, GPSM3, GRINA, GSN, HAX1, HINT1, HLA-A, HLA-C, HMGN1, IFITM2, IL4I1, INTS3, ITM2B, JOSD2, JPT1, JUNB, KRT1, KRT10, KRT16, KRT6A, LAMTOR5, LGALS1, LGALS2, LGALS3, LST1, LTB, LYZ, MAP3K13, MAP3K8, MEF2A, MICOS10, MICOS13, MIEN1, MIF, MRPL41, MRPL52, MRPL57, MRPS34, MT-CO2, MT-ND1, MT-ND3, MT-ND4, MT1M, MT2A, MTDH, MYL6, NAAA, NDUFAF3, NDUFB2, NDUFC1, NFKB1, NT5C, OAZ1, OST4, OSTC, PDCD5, PDIA3, PFN1, PGLS, PHLDA2, PLAAT3, POLR2L, PPDPF, PPM1G, PPP1R18, PSAP, RAMP1, RANBP1, RBP4, RBX1, RHOC, RHOG, RNASEK, RNASET2, RNF181, ROMO1, RPL13A, RPL27A, RPL36AL, RPL39, RPL8, RPS18, RPS2, RPS20, RPS27L, RPS29, S100A10, S100A11, S100A4, S100A6, S100A7, S100A8, S100A9, S100B, SAT1, SEC61B, SEC61G, SERF2, SLC27A3, SNRPG, SNX3, SUB1, TBCA, TBCB, THEM4, TIFAB, TMA7, TMEM160, TMEM256, TMEM258, TMEM50A, TMSB10, TMSB4X, TRADD, TRMT112, TSC22D3, TUBB2B, TXN, TXNDC17, TYMP, TYROBP, UBC, UBE2J1, UBL5, UQCR10, UQCR11, UQCRFS1, UQCRQ, YPEL5, ZNHIT1

Column: 12943_2021_1419_MOESM16_ESM.xls-C18_MFB-Unnamed_0; 12943_2021_1419_MOESM16_ESM.xls-C18_MFB-Gene
Caption: the type-1-associated chemokines CXCL9 and CXCL10 in myeloid cells, fibroblasts and endothelial cells (Tables S14-S**15**)  Additional file 16: Table S15
Genes (322): A1BG, ACTA1, ACTB, ACTC1, ACTG1, ACTR3, ADGRE5, ADIRF, ADRM1, ANAPC11, ANP32B, ANXA11, AP2S1, APOLD1, APRT, ARF4, ARHGDIA, ATF3, ATP5F1E, ATP5MC1, ATP5MC2, ATP5MC3, ATP5ME, ATP5MG, ATP5MJ, ATP5MK, ATP5PF, AURKAIP1, B2M, BOLA3, C19orf53, C1R, CALCA, CALR, CAVIN3, CCDC107, CCDC124, CCDC85B, CCT6A, CD59, CD63, CFL2, CHCHD2, CIAO2B, CIB1, CISD2, CLIC4, COA3, COL4A2, COPE, COPS9, COX14, COX17, COX20, COX5B, COX6A1, COX6B1, COX7A1, COX7A2, COX7B, COX8A, COXFA4, CREB3, CRYAB, CSNK2B, CSTB, CXCL13, CYSTM1, DDT, DEF8, DNAJB1, DNAJC15, DYNLL1, EDF1, EEF1A1, EEF1B2, EIF1, EIF2S2, EIF3I, EIF3K, EIF3L, EIF4EBP1, ELOB, ELOVL1, ERCC1, FABP4, FAM177A1, FIS1, FKBP1A, FSTL3, FTH1, GADD45GIP1, GAPDH, GLRX3, GNG5, GPATCH4, GSTP1, GTF2A2, GTF3C6, HAX1, HIGD1B, HLA-A, HM13, HMGN1, HNRNPDL, HSD17B10, HSP90B1, HSPA1A, HSPA5, HSPA8, HSPB1, HSPB8, HSPD1, HSPE1, IFITM2, IFITM3, IGFBP4, IGFBP6, IGFBP7, ITM2B, JOSD2, JUNB, KRT16, KRT6A, KRTCAP2, LAMTOR4, LAMTOR5, LDHA, LGALS1, LPP, LRRC59, MANF, MDH2, MFGE8, MICOS10, MICOS13, MIF, MRPL20, MRPL21, MRPL27, MRPL33, MRPL36, MRPL52, MRPS15, MRPS24, MT-ATP6, MT-CO1, MT-ND1, MT-ND3, MT1A, MT1E, MT1M, MT1X, MT2A, MTLN, MYL6, MYLK, NDUFA11, NDUFA12, NDUFA3, NDUFAF3, NDUFB2, NDUFB3, NDUFB4, NDUFB7, NDUFB9, NDUFC1, NDUFS5, NDUFS6, NDUFS7, NDUFS8, NEDD8, NEXN, NHP2, NME1, NME2, NNMT, NOP10, NT5C, NUPR1, OAZ1, ORMDL2, OST4, OSTC, PAK1IP1, PCOLCE, PDCD5, PDCL3, PFDN2, PFN1, PHB1, PHLDA2, PHPT1, PLP2, POLD4, POLR2I, POLR2L, PPA1, PPDPF, PPIB, PRDX3, PRDX4, PSMA5, PSMA7, PSMB3, PSMB6, PSMD14, PSMD8, RABAC1, RAN, RANBP1, RBM8A, RBX1, REXO2, RGS5, RHOA, RHOC, RNASEH2C, RNF7, RNH1, ROMO1, RPF2, RPL22L1, RPL27, RPL28, RPL3, RPL35, RPL36, RPL41, RPLP0, RPLP1, RPLP2, RPS12, RPS17, RPS2, RPS26, RPS28, RPS4X, RPSA, RTL8B, RUVBL2, S100A11, S100A6, SBDS, SDF4, SEC61B, SEC61G, SELENOK, SELENOM, SELENOT, SERF2, SERPINB4, SERPINF1, SERPINH1, SF3B5, SH3BGRL3, SHC1, SLC25A5, SMDT1, SNCG, SNRPD2, SNRPE, SNRPG, SOX4, SPCS2, SRI, SSR1, SSR3, SSR4, STOM, STOML2, STRAP, TAGLN, TBCA, TBCB, TCEAL9, TCP1, THBS1, TIMM10, TIMM17A, TIMM17B, TIMP1, TKT, TMA7, TMBIM1, TMED10, TMED2, TMEM256, TMEM258, TNC, TNFRSF12A, TOMM22, TOMM5, TPI1, TPM2, TSC22D3, TSPO, TUBB, TUBB2A, TUBB3, TUBB4B, TUBB6, TUBG1, TUFM, TXN, TXNDC17, UBL5, UQCC2, UQCR10, UQCR11, UQCRH, UQCRQ, UXT, VDAC1, VDAC2, VIM, VTI1B, WDR1, WFDC1, YBX3, YIF1A, ZNF593

Column: 12943_2021_1419_MOESM16_ESM.xls-C19_KC-4-Unnamed_0; 12943_2021_1419_MOESM16_ESM.xls-C19_KC-4-Gene
Caption: the type-1-associated chemokines CXCL9 and CXCL10 in myeloid cells, fibroblasts and endothelial cells (Tables S14-S**15**)  Additional file 16: Table S15
Genes (362): ABRACL, ACAP2, ACTB, ACTN1, ADIRF, AK3, AKIP1, ALDH2, ANP32B, ANXA1, APH1A, APOE, APRT, AQP3, ARF5, ARPC1B, ATF3, ATP1B3, ATP5MC3, ATP5MK, ATP5PF, ATP6V0B, BOLA3, BTG3, C11orf98, C12orf75, C19orf33, C1QTNF1, CA2, CALM2, CBR3, CCDC124, CCDC74A, CCDC85B, CCL2, CCL27, CCNB2, CCND2, CD151, CD47, CD59, CD74, CD9, CD99, CDC42EP1, CDK2AP2, CENPF, CENPU, CENPX, CHCHD2, CIAO2B, CIB1, CIMAP1B, CLIC1, CNIH1, COL17A1, COMTD1, COX5A, COX7A2, COX8A, CRABP2, CRIP1, CRIP2, CSTB, CTBS, CXCL13, CYC1, DBI, DDT, DDX21, DDX5, DEGS1, DEK, DLGAP5, DSG1, DSP, DUOX1, DYNLL1, EBNA1BP2, EIF1AX, EIF3F, EIF4A3, EIF5A, EMP3, EPHX2, ETHE1, EWSR1, FABP5, FABP7, FGFR3, FKBP1A, FLNA, FNBP4, FNTA, FSCN1, FTH1, FXYD5, GADD45B, GADD45GIP1, GAMT, GATM, GBP2, GFUS, GJB5, GNG5, GPAA1, GPNMB, GSTP1, H1-0, H1-10, H1-2, H1-4, H1-5, H2AX, H3-3B, H4C3, HIGD1A, HINT1, HINT2, HMG20B, HMGN1, HNRNPA2B1, HNRNPAB, HOPX, HOXA7, HOXA9, HP1BP3, HSBP1L1, HSPA8, HSPB1, HSPBP1, HSPD1, HSPE1, HSPH1, ID1, IDH2, IFI6, IFITM1, IFITM2, IFITM3, IL1R2, IL20RA, IMPA2, ITGA6, ITGB4, ITM2B, JTB, JUN, JUNB, KAT8, KIF20A, KLF5, KRT1, KRT10, KRT14, KRT16, KRT17, KRT6A, KRT6B, KRT6C, KRTCAP2, LAGE3, LDHA, LDHB, LGALS3, LMNA, LRRC59, LRRFIP2, LSM7, LSP1, LURAP1L, LY6D, LY6E, MAFB, MANF, MAP1LC3B, MAT2A, MCUB, METTL9, MICOS10, MICOS13, MICU2, MIEN1, MIF, MKI67, MPST, MRPL34, MRPL41, MRPL52, MRPS12, MRPS21, MRPS24, MRPS34, MRPS6, MT-ATP6, MT-ND1, MT-ND3, MT-ND4, MT-ND5, MT1E, MT1F, MT1G, MT1H, MT1M, MT2A, MTCH2, MTLN, MVP, MX1, MYDGF, MYL6, MZT2A, MZT2B, NAA50, NCBP2AS2, NCOR1, NDC80, NDUFAB1, NDUFB2, NDUFS6, NEDD8, NFKBIA, NFKBIZ, NHP2, NIBAN2, NIPSNAP2, NME2, NMU, NOL7, NOP10, NOP53, NUSAP1, OAT, PAM16, PARK7, PDIA3, PDLIM1, PDPN, PDZK1IP1, PERP, PFN1, PGAM1, PGLS, PHGDH, PITHD1, PKM, PLLP, POLDIP2, POLR2F, POLR2I, POLR2L, POMP, POMZP3, PON2, PPA1, PPIB, PPIC, PPM1G, PPP1CC, PPP1R18, PSMB2, PSMB9, PSMG1, PTGES3, PTTG1, PYCARD, PYURF, RAB4A, RAD23A, RANBP1, RASD1, REEP4, RHEB, RHOB, RNASEK, ROMO1, RPL13, RPL13A, RPL22L1, RPL3, RPS18, RPS19BP1, RPS2, RPS26, RPS29, RRAGA, S100A10, S100A11, S100A2, S100A6, S100A8, SACK1D, SCCPDH, SDCBP, SEC61B, SEC61G, SELENOW, SERF2, SERP1, SERPINB1, SERPINB13, SERPINF1, SERPINH1, SH3BGRL3, SIGMAR1, SLC39A1, SMARCB1, SNRPG, SNU13, SNX3, SOCS3, SOSTDC1, SPRR1B, SRSF5, SSR4, ST14, STEAP4, STMN1, STRAP, SYNE2, SYNGR2, TAPBP, TBCB, THBS2, THEM5, TIMM13, TIMP1, TINCR, TMA7, TMBIM1, TMED10, TMED2, TMEM160, TMEM167A, TMEM258, TMSB10, TMSB4X, TNC, TOMM7, TOP2A, TPPP3, TRAP1, TRAPPC5, TRIM7, TRIR, TRMT112, TSPAN13, TSPO, TUBA1B, TXN, TXNDC17, UBC, UQCR10, UQCR11, UQCRFS1, UQCRQ, VDAC1, YIF1A, ZC2HC1A, ZFP36L1, ZFP36L2, ZNF593

Column: 12943_2021_1419_MOESM16_ESM.xls-C21_other-Unnamed_0; 12943_2021_1419_MOESM16_ESM.xls-C21_other-Gene
Caption: the type-1-associated chemokines CXCL9 and CXCL10 in myeloid cells, fibroblasts and endothelial cells (Tables S14-S**15**)  Additional file 16: Table S15
Genes (440): ACTB, ACTG1, ADIRF, ADM, ALDH2, ALDOA, ALOX15, ANGPTL4, ANP32B, ANPEP, ANXA1, AOX1, AP2M1, AP2S1, APCDD1, APOD, APRT, AQP1, ARF4, ARHGDIA, ASS1, ATOX1, ATP5F1B, ATP5MC1, ATP5MC3, ATP5ME, ATP5MJ, ATP5MK, ATP5PF, ATP6V1G1, AURKAIP1, B2M, BATF3, BLVRB, BOLA3, BSG, BST2, C19orf53, C1QTNF1, C1S, CALHM2, CALR, CALU, CAPNS1, CCDC124, CCL17, CCL18, CCL19, CCL23, CCN5, CCT4, CD151, CD1B, CD1C, CD1E, CD209, CD248, CD59, CD74, CEBPD, CENPX, CFH, CFL1, CHCHD2, CHCHD7, CIAO2B, CLEC3B, CLEC4G, CLIC4, CNIH4, CNN3, COL12A1, COL18A1, COL3A1, COL6A2, COPS6, COPS9, COX14, COX17, COX5A, COX5B, COX6A1, COX7A1, COX7A2, COX8A, COXFA4, CPE, CPVL, CRIP1, CRLF1, CST3, CSTB, CTSB, CTSH, CTSK, CTSL, CXCL12, CXCL13, CXCL14, CYB5A, CYP19A1, DAD1, DDIT4, DDT, DDX21, DNAJB1, DOK5, DYNLL1, EBNA1BP2, EEF1A1, EFEMP1, EHD2, EIF1, EIF1AX, EIF3F, ELOB, EMP1, EMP3, ENO1, ENTPD1, EVI2B, F2R, FAM20C, FBLN1, FCER1A, FCGR2A, FGF7, FKBP1A, FKBP5, FLT3LG, FN1, FSTL1, FSTL3, FTH1, GALK1, GALNT15, GAPDH, GFPT2, GJA1, GLDN, GLUL, GOLT1B, GPC3, GPX3, GYG1, H3-3B, HIF1A, HIGD1A, HLA-A, HLA-B, HLA-C, HLA-DPA1, HLA-DPB1, HLA-DQA1, HLA-DQB1, HLA-DRA, HLA-DRB1, HLA-E, HLA-F, HM13, HMGN1, HNRNPDL, HPGD, HSBP1, HSD3B7, HSP90B1, HSPA1A, HSPB1, HSPD1, HSPE1, HSPH1, HTRA3, IER3IP1, IFI27, IFITM2, IFITM3, IGFBP4, IGFBP6, IGFBP7, IL1R1, IL32, ISLR, ITGA5, ITGB1BP1, ITM2B, JADE1, JPT1, KDELR2, KDELR3, KRT16, KRTCAP2, LAMTOR5, LAP3, LDHA, LGALS1, LGALS3, LMAN1, LMCD1, LRRC32, LRRC59, LRRN4CL, LSAMP, LSM7, LUM, LYZ, MANF, MAP1A, MCTS1, MDH2, MEDAG, MESD, METRNL, MFAP5, MGST1, MGST3, MICOS10, MICOS13, MIF, MKKS, MNDA, MRGPRF, MRPL24, MRPL41, MRPL52, MRPS12, MRPS15, MT-ATP6, MT-ND1, MT-ND3, MT-ND4, MT1A, MT1E, MT1F, MT1G, MT1M, MT1X, MT2A, MTCH2, MTLN, MYL12B, MYL6, MYL9, NAMPT, NCOR2, NDUFA2, NDUFA6, NDUFB11, NDUFB2, NDUFB7, NDUFB9, NDUFS5, NDUFS6, NEDD8, NFIB, NHP2, NME1, NME2, NNMT, NOP10, NOP53, NUCB1, NUCB2, NUDT16, NUPR1, OST4, OSTC, PA2G4, PCSK1, PDAP1, PDCD5, PDGFD, PDPN, PFN1, PGAM1, PGK1, PGLS, PI16, PLA2G2A, PLAAT4, PLOD2, PLP2, PLPP1, PLSCR1, PLTP, PODN, POLR2L, POMP, POR, PPDPF, PPIB, PPIC, PRDX4, PRDX6, PROCR, PSAP, PSMA7, PTGDS, PTGIS, PTPRG, PTX3, RAB10, RAB5C, RABAC1, RAN, RBP5, RBX1, RCN3, RER1, RETREG1, REXO2, RHOB, RHOC, RNASEH2C, RNH1, ROMO1, RPL13, RPL13A, RPL22L1, RPL26, RPL3, RPL30, RPL37, RPL39, RPN1, RPS14, RPS17, RPS19BP1, RPS2, RPS26, RPS27, RPS29, RPS4X, RRP7A, RTL8C, S100A10, S100A11, S100A16, S100A4, S100A6, S100A8, S100A9, SAR1A, SEC61A1, SEC61B, SEC61G, SEL1L3, SELENOW, SERF2, SERPINF1, SERPINH1, SF3B5, SF3B6, SFRP2, SH3BGRL3, SIPA1L2, SLC25A3, SLC39A14, SLIRP, SLPI, SNRPE, SNRPF, SNRPG, SNU13, SOD2, SPARCL1, SPCS1, SPCS2, SPOCK1, SPON1, SPTSSA, SQSTM1, SRI, SRM, SRPRB, SRPX, SSR1, SSR4, STEAP1, STEAP2, STEAP4, STOM, SVEP1, TAGLN2, TGFBR2, TGFBR3, THBS1, TIMM13, TIMP1, TMA7, TMED10, TMED2, TMEM120A, TMEM160, TMEM167A, TMEM258, TMEM45A, TMEM50A, TMIGD3, TMSB10, TMSB4X, TMTC1, TNC, TNFAIP6, TNFSF10, TNXB, TOMM5, TPI1, TPM3, TRAPPC2L, TSC22D3, TSLIG1, TSPO, TUBA1B, TUBA1C, TUBB, TUBB2A, TUBB3, TUBB4B, TUBB6, TXN, TXNDC17, TXNIP, UAP1, UBD, UBL5, UGDH, UQCC2, UQCR10, UQCR11, UQCRQ, VBP1, VCAN, VDAC2, VIM, YBX3, YIF1A, ZDHHC9, ZFP36L2, ZNF593, ZNRD2

Column: 12943_2021_1419_MOESM16_ESM.xls-C23_EC-2-Unnamed_0; 12943_2021_1419_MOESM16_ESM.xls-C23_EC-2-Gene
Caption: the type-1-associated chemokines CXCL9 and CXCL10 in myeloid cells, fibroblasts and endothelial cells (Tables S14-S**15**)  Additional file 16: Table S15
Genes (76): ADGRG3, AKAP12, APP, B2M, BOLA3, CCDC85B, CCL21, CCND1, CD34, CD59, CD74, COX17, DYNLL1, ECSCR, EEF1B2, FN1, FTH1, GADD45GIP1, HAX1, HLA-A, HLA-C, IFITM2, IFITM3, IGFBP7, ITGA1, ITM2B, LAPTM5, LYVE1, MDK, MGST3, MIF, MRPL52, MT-ND3, MT-ND4, MT1X, MT2A, MTLN, NAMPT, NEDD8, NHP2, NNMT, PDIA3, PDLIM1, PFN1, PGLS, POLR2L, PPA1, PRSS23, RPL12, RPL28, RPL36, RPL39, RPLP1, RPS12, RPS13, RPS15, RPS16, RPS2, RPS23, RPS8, S100A6, SEC61B, SELENOW, SEMA3A, SH3BGRL2, SLC25A39, SOX4, SPTBN1, STAB2, STMN1, TFPI, TIMP1, TOMM5, TUBA1A, UBD, VIM

Column: 12943_2021_1419_MOESM16_ESM.xls-C24_TC-9-Unnamed_0; 12943_2021_1419_MOESM16_ESM.xls-C24_TC-9-Gene
Caption: the type-1-associated chemokines CXCL9 and CXCL10 in myeloid cells, fibroblasts and endothelial cells (Tables S14-S**15**)  Additional file 16: Table S15
Genes (39): ACTB, ALOX5AP, ANP32B, ANXA1, CLIC1, COX5A, CRIP1, DDIT4, EIF5A, EMP3, FAU, FTH1, GADD45GIP1, GZMB, GZMH, HMGN1, IL32, ITM2A, MT2A, NR4A2, PFN1, PLP2, RANBP1, RPL39, RPS15, RPS2, RPS27L, RPS29, S100A10, S100A6, SERF2, SH3BGRL3, TMA7, TMEM258, TNFRSF9, TSC22D3, TUBA1B, TXN, XCL1

Column: 12943_2021_1419_MOESM16_ESM.xls-C25_DC-3-Unnamed_0; 12943_2021_1419_MOESM16_ESM.xls-C25_DC-3-Gene
Caption: the type-1-associated chemokines CXCL9 and CXCL10 in myeloid cells, fibroblasts and endothelial cells (Tables S14-S**15**)  Additional file 16: Table S15
Genes (8): CST3, CXCL13, FTH1, HLA-DPA1, HLA-DPB1, PFN1, RPS2, TUBA1B

Column: 12943_2021_1419_MOESM15_ESM.xls-C0_TC-1-Unnamed_0; 12943_2021_1419_MOESM15_ESM.xls-C0_TC-1-Gene
Caption: the type-1-associated chemokines CXCL9 and CXCL10 in myeloid cells, fibroblasts and endothelial cells (Tables S**14**)  Additional file 15: Table S14
Genes (461): ABRACL, ACTB, ACTG1, ACTN4, ACTR3, ADI1, AHNAK, AKR1B1, ALOX5AP, ANP32B, ANXA1, ANXA2, ANXA5, AP1M1, APP, APRT, ARF5, ARID5B, ARL4A, ARL6IP4, ARL6IP5, ATF5, ATM, ATP5F1E, ATP5IF1, ATP5MC1, ATP5MC3, ATP5MG, ATP5MJ, ATP5MK, ATP6V0B, ATP6V0C, ATXN7L1, B2M, BACH1, BAIAP3, BATF, BCLAF1, BNIP3L, BUD31, C19orf53, C1GALT1, CAMK4, CARD16, CCL18, CCM2, CCR7, CD37, CD3G, CD48, CD53, CD69, CD70, CD74, CD79A, CD79B, CD9, CD96, CD99, CDC42, CDC42SE2, CDHR3, CDO1, CFL1, CHN1, CHST12, CIRBP, CKLF, CLIC1, CLPP, CNBP, CNN2, COPS9, CORO1B, COX17, COX5A, COX6A1, COX6B1, COX7A2, COX7B, COX7C, COX8A, CRIP1, CRYBG1, CSNK2B, CST7, CSTB, CTBS, CXCL13, CYBA, CYLD, DCTN2, DDIT4, DDT, DDX3X, DDX6, DECR1, DOK2, DYNLL1, DYNLRB1, DYNLT1, EDF1, EEF1A1, EEF1G, EIF3E, EIF3F, EIF3H, EIF3L, EIF4B, EIF4G2, EIF5, EIF5A, EPB41, EPHX2, ETHE1, EVI2B, EVL, FABP5, FAM177A1, FAU, FBLN5, FCMR, FKBP5, FLNA, FLOT1, FNTA, FTH1, FTL, FUS, FXYD1, FXYD5, FYB1, GADD45B, GALNT2, GAPDH, GCHFR, GIMAP4, GIMAP7, GLG1, GLRX, GLUL, GNAI2, GNG13, GNG4, GNG5, GNLY, GOLGA7, GPR183, GPX4, GSTK1, GSTP1, GTF3A, GUK1, GYPC, H1-3, H1-4, H4C3, HIF1A, HILPDA, HLA-A, HLA-B, HLA-C, HLA-F, HMGB2, HMGN2, HNRNPK, HP1BP3, HPGDS, HSP90AB1, HSP90B1, HSPB1, ICAM2, ICAM3, ID3, IER2, IFI6, IFITM1, IFITM2, IFITM3, IGFL2, IGFLR1, IKZF2, IL16, IL32, IL7R, ILK, INSIG1, ISG15, ISG20, ITGB1, ITPR1, JTB, JUN, JUNB, KIF22, KIR2DL3, KLHL42, KRT14, KRT16, KRT17, KRT5, KRT6A, KRT7, KRTCAP2, KRTDAP, LAT, LBH, LEF1, LGALS1, LGALS3, LGALS7B, LIMD2, LIMS1, LITAF, LMNA, LMO4, LRRN3, LTA, LTB, LUC7L2, LY6D, LY6E, LY9, MAF1, MAL, MAP1LC3B, MARF1, METTL26, MGST3, MICOS13, MIF, MORC3, MRPL41, MRPS12, MRPS21, MRPS34, MT-ATP8, MT-CO1, MT-CO2, MT-CO3, MT-CYB, MT-ND1, MT-ND2, MT-ND4L, MT1X, MT2A, MTDH, MTHFD2, MTLN, MX1, MYDGF, MYL12A, MYL6, NAP1L4, NBAS, NDE1, NDUFA11, NDUFB11, NDUFB3, NDUFB7, NDUFC1, NDUFS5, NDUFS6, NEDD8, NFATC3, NIBAN1, NINJ1, NME2, NOP10, NSD3, NUCLEOLIN, NUDT4, NUDT5, OAZ1, OST4, OSTF1, PABPC1, PAGE5, PASK, PBXIP1, PCM1, PCMTD1, PDCD1, PDIA3, PFN1, PGLS, PHPT1, PI16, PIM2, PLEK, PLP2, PNKD, PNRC1, POLR1H, POLR2L, POMP, PPP1CC, PRDM1, PRDX1, PRDX3, PRG4, PRKCB, PSMB10, PSMB8, PSMB9, PTHLH, PTPRCAP, PTTG1, PUDP, PYURF, RAB2A, RAB37, RABAC1, RANBP1, RASA4, RASAL3, RB1CC1, RBBP6, RBL2, RBMS1, RBMX, RBX1, RCSD1, REEP5, REL, RGS1, RIPOR2, RNASET2, RNF149, RNPS1, ROMO1, RPL10A, RPL12, RPL13, RPL13A, RPL17, RPL21, RPL23, RPL23A, RPL27, RPL27A, RPL28, RPL30, RPL31, RPL36AL, RPL38, RPL4, RPL7, RPL8, RPL9, RPLP0, RPN2, RPS15A, RPS18, RPS19, RPS2, RPS20, RPS25, RPS26, RPS27L, RPS29, RPS3A, RPS6, RSL1D1, RTKN2, S100A10, S100A11, S100A2, S100A4, S100A6, S100A7, S100A8, S100A9, SAMD9, SARAF, SAT1, SCML4, SEC11A, SEC61B, SELENOH, SELL, SEPTIN6, SERF2, SERPINB4, SFXN1, SH2D2A, SH3BGRL3, SHMT2, SLA, SLAMF1, SLAMF6, SLC25A3, SLC2A3, SLFN5, SNRPG, SNX20, SPCS1, SPG7, SPNS1, SQSTM1, SRGN, SRP14, SRPK2, SRRT, SRSF5, ST7, STARD3NL, STMN1, SUB1, SUMO3, SUSD4, SYTL3, TAP1, TBCA, TC2N, TCF7, TERF2IP, TESPA1, TIMM8B, TIMP1, TMA7, TMEM123, TMEM243, TMEM256, TMEM258, TMSB10, TNFRSF4, TNIK, TNIP3, TOMM5, TPO, TPR, TRAPPC1, TRIR, TRMT112, TSC22D1, TSC22D3, TSHZ2, TSPO, TSTD1, TUBB, TXN, TXNDC17, TYMP, UBA2, UBC, UBE2D2, UBE2I, UBL5, UQCC2, UQCR10, UQCR11, UQCRC2, UQCRFS1, UQCRQ, VIM, YME1L1, YWHAZ, ZFP36L1, ZG16B, ZNF800
